Paper: PMC6125957
Source: Rummagene, which extracts columns of genes from supplementary tables. Genes are given as human symbols even where the study used another organism, and not in the table's order.

Column: etm-16-04-3004.nxml--Gene
Caption: by statistical analysis. The difference in CCL7 expression was the most significant (Fig. 2; **Table I**)  Genes differentially expressed between ABCE1 overexpression and empty vector groupsCCL7TIMP3CXCR2ETV4TNFSF10SERPINE1CXCL12MMP11ITGA7
Genes (9): MMP11 ETV4 ITGA7 SERPINE1 CCL7 CXCR2 CXCL12 TIMP3 TNFSF10
